Source: Rummagene, which extracts columns of genes from supplementary tables. Genes are given as human symbols even where the study used another organism, and not in the table's order.

Genes (1923): SEC11A DCBLD2 HGS PAGR1 TAX1BP3 STAT2 OXA1L KIAA1755 COG2 DNAJB1 FNDC10 GBA1 CD46 CCL13 COPG1 HLA-DRB1 HLA-E SNCG SLC25A28 PDSS1 RPRD2 PGAP6 RIGI TJP1 AKAP9 HSD17B4 AHNAK JUNB COL6A2 SPARC CINP TMEM185A TMT1B ATP1A2 CCL2 H2BC13 ZNF585B TLE5 NDUFB11 CYTH2 DVL1 MAP7 ROBO4 VDAC1 EPHX4 SPINT2 FBXO34 FBXO38 EDEM3 TMEM63B MTX1 PPP1R15B AOAH NDUFV3 POLE3 BAAT TACC1 IL6 TNFRSF10B ROMO1 TCERG1 B4GALT5 TRAPPC2L USP53 PSMA2 ASS1 NDUFA8 DIMT1 SUN1 RSL1D1 STARD13 EPHX1 EPCAM CTBS TNFRSF21 LTBP1 FSTL1 DSG2 EMP2 NDUFAB1 ZNF484 EFHD1 NMT1 EIF1 RUSC1 EIF4B NFIB MBIP SF3B3 C7 IGFBP6 DPP9 MPRIP FSCN1 TM4SF1 LEPROTL1 EIF4G2 FAS DDX60 CXCL17 RABEP1 TCIM ITGB1 SSBP1 MTRR DEPP1 CPSF1 IFITM1 UBL5 KLF9 MDM2 DDX60L NETO2 CRIM1 RABAC1 SHISA3 PJA2 LAPTM4B EEF1A2 EVI5 CDKN1A CTSC RNF187 BST2 INTS3 SH2B3 ASAH1 CNOT10 NUP93 NPEPPS ARHGDIB NR2F6 WFDC2 DEF8 YME1L1 PALLD ENO1 ID2 ACSL4 MFGE8 S100A13 DCXR RRAGA BACC1 SF3B5 MARCKS C5orf22 ATP1B1 ATG4A RBM27 TSPAN3 ATF3 ASF1B HNRNPDL LAMC3 ARHGAP35 ZBTB38 SEC13 RSAD2 PALM2AKAP2 COX16 CLEC14A NOMO1 FIS1 IFT22 APOC1 PPP4R1 LMO3 TIPRL OTUD4 EPSTI1 TNS1 BCL6 CREG1 FNBP1 SOX13 STX4 IGFBP3 MCAM RBPJ MAFK PML FOS SCAMP2 KXD1 H3-3A ELL2 TRIB1 IRX2 IRS1 FURIN PPP1R14A CCNL1 SLC5A3 SLC6A1 GASK1B CHTF18 PARP9 FARSA SLC4A1AP MYH9 OLFML2B GPAA1 TFCP2L1 RHOBTB2 TMEM42 VIPAS39 COL4A1 GNLY ECPAS ETV1 MYL12B FABP6 DOCK8 SENP2 COL17A1 ADNP PDE9A EIF4A2 ZEB2 SPART UBA5 UMPS VCAN FIGNL2 EXOC2 CCNB1IP1 TOM1L1 FAM184A FOXA1 NPC2 PDS5A XRCC6 INPP5K COPZ1 BCL9 RNF208 ERBB2 SYT12 PANX2 VASH1 TRIAP1 RAB5A CDT1 HIC1 CYREN PAICS ABCA2 TMED9 YWHAG DUSP6 ATG3 BAG2 MXRA7 IFT80 NOL6 TMEM258 DYNC1I2 SLC41A2 SNX20 CISD2 COMMD7 FNBP1L PARP14 LAMB3 EXT1 HAS3 LTAP1 KCTD5 HTRA1 TMEM238 CERS2 OSGIN2 PTGES2 ZNF652 LAMA5 ERCC6L2 APLN TMED4 PLTP STUB1 CAPNS1 EEF1G DTNA BBC3 SGTA TENT2 ZNF33A ALG8 SGMS1 CD34 CYB5A CNEP1R1 ARHGAP30 CENPT BRF1 TENT5C FANCA FAM50A OASL TNFRSF25 RAB11FIP1 COMT RABGAP1L SRPRA DYNLL2 PAM CNN3 SLC16A9 NENF CHMP2B TOMM7 CD63 KHSRP HSF4 ELK1 P3H2 GBP4 BRD9 PLEC LSP1 SBDS THBS1 UQCRQ TMEM100 MAMLD1 TPM2 P2RY4 TAX1BP1 FOXK2 APOL1 ANKRD36C TYROBP CUL4A ITGA2 LSR ALKBH3 RUVBL2 PRKG1 ARHGEF38 PABPC1 SLC39A10 CCNI SFXN1 HSPG2 COX6A1 DPH3 WDR26 TNC MAPK8IP3 MGLL BCL3 GPT2 CAP1 NKX2-8 MST1R RASD1 CAVIN2 RPN1 PRPS2 EXOC3 DHRS3 TMEM97 CDC42EP5 TTC23 FOLR1 LIMD2 WDR1 COLGALT1 TAGLN2 INF2 SOD3 LRRK2 PYCR1 ARL4C CD151 SF3B6 CXCL12 CHST11 SLC30A9 NAMPT WWC1 RAB13 TACSTD2 CADM1 MAGI1 PGK1 SLF1 SMIM14 COL4A2 HK1 SCD ZBTB20 CRYBG1 ARID5B ARL8A MAP3K8 BAZ1A AK1 EXPH5 CNPY2 ANP32B C1orf159 PPP4C RTP4 STAB1 FBN1 PODXL EGLN2 CDK18 SNRK CD209 GOLGA5 IL32 HEBP2 IFITM3 COL16A1 PPP6R3 ILF2 ARPC5L SGPP2 TAF1C ISG20 UFM1 UQCC5 GUK1 SPAG4 SLC25A44 CTNND1 S100A10 HINT1 SAP130 MET DPP7 EIF3M SEMA4B PSMB1 ZFAND5 IGFBP4 TINAGL1 BCAT2 ITPKA PCBP2 CTNS CXCR4 SLC2A1 NIPA1 EMILIN1 DNAJC2 SCARB2 MYADM ERV3-1 F11R SLIRP MACROH2A1 BCAM FTL ZNF587B STK32A GPSM3 CYBA FBLN2 ENPEP GJA1 TSPAN13 MORF4L2 SERP1 ATF2 OLFML2A TRIM26 OAZ1 NEDD9 BTG3 NAGLU DUSP23 ABL1 SKAP1 SEPTIN4 TKT NOP10 SLC25A23 VDR PSAP VPS13B SLC61A1 C11orf96 LRRC59 STRN3 TP53BP2 TNFRSF1A PCNA DOT1L CCDC12 NR1H2 TMEM263 VAMP8 PSME4 FOXF2 SDCBP LAMTOR3 FMO5 OAS2 MALL SFTPB FXR1 VPS45 DENND2A CERS4 SHKBP1 WDR83OS OAS3 PGAM1 FBLN1 IFIT3 GSE1 PON3 OGFR C4orf33 POLR2B SLC34A2 KLHL9 IRAG1 HABP4 CD55 BIN3 NCS1 FAM162A KCNK5 ATPAF1 LAGE3 CTSS SH2D3C IFT20 RNASEK ID1 SSR3 CD93 COA1 WDR3 TMUB2 BDKRB1 USP18 NR4A3 MAP3K7CL HDAC8 ATXN3 PUS7 COXFA4L3 ACTN1 COX4I1 DHX37 ANXA9 MAD2L1BP RBX1 LYZ AGPAT2 RPRD1A HPRT1 CCL20 INSR CALD1 ITGB3 LRP1 OAT SNRPD1 APBB2 FDFT1 GALNT12 ZNF32 IFT74 BTBD9 CYB561 MARCKSL1 GPX4 ZCRB1 TRAPPC5 ANXA5 BAX CCDC47 PXDN TIMP1 NUCKS1 LPGAT1 COQ4 CTSH C1R KLHL24 C1orf116 CHD1 PYCR2 ZNF451 CACNB2 CA2 GPATCH4 DGKD FBP1 CORO1A HIF1AN ACO1 PROM2 MTIF2 SLC22A31 NDUFS4 DAD1 S100A4 CRIP2 MKI67 GNL2 PDCD6IP RRN3 ATP6V0A1 MRC2 TFDP1 NAT10 MCM3 ZEB1 IGFBP2 MAGED1 LDLR TERF2 COX8A SYNGR2 PABPC4 RAB25 VARS1 ADGRF1 COA3 TXNDC17 SSR4 CD81 KDM6B PTGDS CMC4 UBA1 KRTCAP2 SUDS3 ODC1 HOXD1 RGS5 DUSP1 ALDH3A2 ATP2B4 RAB1A RAB5IF GPBP1L1 HSPD1 IGFBP7 PDLIM4 SUMO1 SPI1 BOK NIPBL UFC1 LMCD1 KLHDC2 RNF5 BRD8 LGALS1 ACHE SHARPIN SUMF2 YWHAQ NAE1 TCTN1 TJAP1 PCDH1 PLXND1 ERC1 PRR14L CPNE1 ITPR2 UBE2E2 ZDHHC7 IFIT2 H3-3B CD9 RAB35 TIMM9 FAM174A ACTR1B IRX5 ANXA2 AIFM2 SRF ZBTB10 AFDN LAPTM5 MAN1B1 HIF1A ARMC7 GNG12 PDGFRA CD248 ZNF143 PSMA5 LRRC32 SRSF2 CRB3 KIAA1217 SIX1 SLC38A11 HLA-DPA1 BRINP1 VKORC1 RTL8A RPN2 GPR87 HLA-DRA ITGA3 FTH1 YIPF2 SFRP4 FBXO7 RARRES2 DPM1 NDC1 FER1L5 MPZL2 CIAO1 LAMTOR1 ARL1 UBB PSMB7 CAMSAP3 TMED2 CMSS1 BUB1B MX2 VAC14 PHKA2 TMEM59 TSPAN15 DIRAS3 TASOR2 LAMC1 MMP24OS ANAPC13 PEAK1 IRF9 CX3CL1 DLD TMEM35B MDK MX1 CIB1 SMTN COPB2 ACAP1 DCPS ATP11A BIRC7 BROX TMEM167A RUVBL1 UNC5B SLC25A1 SLC4A8 TEAD2 PFKFB2 ITGB6 UNC13B TPBG TMEM38B VSIG1 ZNF664 MAN1C1 DKK3 ATP13A4 BUB1 HSPB1 SKIC3 ITGA5 QSOX1 SLC33A1 MT2A PFDN5 SPON2 GAA RUNX3 BLZF1 RANGRF PIK3C2A ILF3 KARS1 SNRPC LTB DAZAP1 SEM1 DBNDD1 RHBDD3 SRSF1 THBS2 PHB2 KRT7 BCKDHA ADIPOR1 IFI44L TMED1 BZW2 NONO MBOAT7 COPA SGK1 TRIM22 NQO1 COL3A1 CDC50A PLSCR1 PTPRF FHOD1 WARS1 NXF1 IRX3 AEBP1 UBC GADD45GIP1 LAMP3 SHISA5 SLC35F5 MYO18A SEPTIN9 HPN SACK1D RB1CC1 LNX2 FADS3 E2F4 MRRF YIPF3 ANKIB1 NR4A2 HSBP1 NARF FLOT2 IFIH1 HAVCR2 SEPTIN10 ZFP62 PLPP3 NDUFB7 CAPN3 C1S FBXO45 NKX2-1 HBP1 PDIA6 CDH11 PCOLCE UQCR11 SIPA1 PFDN2 GCH1 DCAF12 LMO7 SS18L1 EDN2 ZNF710 PLAT IARS1 RANBP3 SHMT2 OSBP MKNK2 MAP1B SERBP1 PTPRC RHOB ID3 FOSB ROBO1 UGDH PRDX6 EIF2AK1 NDRG1 SLCO2A1 PLXNB3 RFTN1 PNPO ZC3H12C PAEP SLC16A3 DDX23 PSMG2 DHRS9 RASGRF2 ZDHHC9 KIAA0232 AMH MGST1 B4GALT3 ELF3 GALNT1 ENTR1 RELL1 MIF ELK3 LRATD2 RNF166 FXYD6 EGR1 TXN MAT2A SYNPO2 ATP6AP1 SH2D2A FZD4 TTLL12 CNPY3 SNU13 VEGFA TNNT1 PANK3 PTBP3 KCNJ15 ABCC3 ATOX1 WDR89 CALR ECM1 WDR45B PALM3 ALCAM PPP2R5C PHLDB2 SURF4 CSNK1G2 MID1IP1 ARHGEF1 SND1 RBPMS NDUFA2 HSP90AA1 IST1 TAGLN EFR3A EXOSC2 TAP2 RAB2A ENY2 TAP1 PSMA4 EIF4A3 CSTB TRIR BAG6 TTC9 DGUOK NOG NDUFA1 NUDCD2 NDUFA3 TBC1D9 TBC1D3B SHE F2R GNL3L SEPHS2 MROH1 DDX21 MED16 ARPC3 CIRBP SF1 BUD23 DNPH1 ENAH TCF4 STAT6 HM13 CTDSP2 CEP131 PLEKHG2 ERCC4 NFATC4 PTK2 TBX15 MLPH ROS1 BMPR2 HLA-DPB1 LAP3 FNBP4 PCBD1 PECAM1 BSG MCTP2 TMEM63A PLEKHA1 GNA11 SYTL2 ZNF598 PTMS GLS TRA2A RAB10 RECQL4 FILIP1 JAK3 SEC61G AP1G2 THOC2 CPSF6 WBP2 SECTM1 ADAP2 AUTS2 EIF2S1 ARRDC3 PIK3CD VASP CIITA BECN1 SNRPF ATP6AP2 CDYL2 ADO TRUB2 RAMP3 COL1A2 ABCC4 TMSB4X ZNF714 PTPA MICOS10 HS6ST2 BTG2 RANBP2 HK2 RNPC3 FBLIM1 KIF12 TNFRSF10A CEBPD COL6A1 CD274 LDOC1 LONP1 MAFG PPP1R13B MCRS1 PAPOLA CD74 SH3RF2 CD96 LIMS2 SDC4 FOXP4 PHKB CLTC FAM91A1 DCAF6 IDO1 CEACAM1 NOTCH3 SYNE2 CTSA MAPRE1 KCNA3 MMP13 KLHL5 EGFR ANXA1 SHC1 EMG1 ANKRD52 MAP7D1 TBL2 NIPSNAP1 S1PR3 CCT8 CPNE4 MVP JMJD6 RHBDD1 TIMP2 GNPTAB SMAD1 ACTG2 UCK1 PRDM1 PAK1IP1 TRIQK NPTX1 SRP9 H2AC7 UBE2A ERGIC1 PLPP1 RBL2 DCHS1 MGAT2 MED13 COPS6 PDLIM2 TNFSF10 DLC1 TMEM33 PLXDC1 RAD23A RNF145 MAN2C1 MYL12A FMNL2 PGF ZNF146 VSIR LTB4R THY1 CHCHD2 EMC2 TMEM134 TMEM44 PLAUR SFSWAP AMACR PSMD2 XYLT2 COL15A1 BMP4 PPP1R18 NOTCH4 ATG4D COL8A1 CCDC80 KLHDC3 SPINK13 WAC NCOR2 ACVRL1 ACOT2 TPR RRAD TIMM17A FPGS AP1G1 SNRNP40 ERP44 OCIAD2 DIAPH1 TLCD3A C8orf33 DHTKD1 PGP JTB HSD17B6 COL7A1 SH3KBP1 RASSF4 SLIT3 SPOCK2 MAPKAPK2 NDUFB10 API5 GAS6 KAT5 NUDT16 TMEM170A MEA1 MED14 CYB5B YPEL3 PXMP2 SYDE1 TRAPPC3 PFDN1 HEYL CBX3 LSM2 TSNAX NRP1 OAS1 WFDC10B SLC38A7 THOC7 PARP8 ABHD14A SRSF11 MUC1 SPRED1 SPP1 LGALSL WSB1 HDGFL3 ATP5F1E ATP5PF ANXA6 FAM32A HSP90AB1 SELENOH PBX1 SMC4 VIM GRN SOCS3 FBXO3 TFPI2 CEP20 NID1 GABARAPL1 PLEKHO1 ACSL5 GREM1 NAB2 RNASE1 TXNIP SCEL CLDN12 SLC20A1 ELFN2 SERINC2 XIAP OCIAD1 KLHL22 BTC NAPSA MFSD2A CYP24A1 STS NNMT RCSD1 CT83 CCT7 MARK2 IL7R ACAA1 CDC25B NRP2 PTGS1 H2BC17 KHDC4 MTUS1 EFCAB14 CGN ESAM ARHGEF17 CERCAM ITGA1 PTGS2 NRARP HMGB1 RBM39 BCAP31 CACUL1 ABCA3 ANKHD1 EPRS1 CAST ETS1 TMED10 HSPH1 LAMA4 ARF1 INPPL1 PLVAP PRRC2B COX7A2L CFDP1 RAB34 DDX39B MAGI3 ZNF341 POSTN ARPP19 BCAT1 S100A16 EBNA1BP2 SPCS3 INAVA GNG11 TNFSF15 HNRNPC UPF1 CLIC1 CAAP1 UBXN4 SPARCL1 CEP97 CIAO2B SLC35B2 ASPH SSU72 RNF19A THBD TSC22D4 CDH5 MYLK PSMD11 PURB POLR3D HSPA1A AMD1 SHISA4 RAB7A FBXO22 PDGFB GRSF1 ADAMTS4 TRIB2 RRP36 TINAG AVL9 RNF126 PRDX4 SERPIND1 PHLDB1 EEF1B2 ZDHHC1 TAF15 PDGFA TRRAP SEMA3F BAMBI PMAIP1 SFT2D2 ADAMTS2 UBA2 SEMA3B DHCR24 SC5D EFHD2 AREG CDS1 GDF15 PPP1R16B SLCO2B1 A2M TGM2 JOSD1 SBK1 CHSY1 CTSD CNBP ANGPTL2 CFTR HEY1 H2AC8 TSTD1 BBX GJC1 SLC60A1 CCN1 NPIPB15 CDKN2AIP MAPKAPK5 SELENBP1 HSPA8 MSH5 CLPP MXRA8 MIDN ADAMTS1 MPPE1 LPAR2 TBX2 ACBD3 SNX1 EPS8L2 STC1 IFI44 GNAS UCHL5 ZNF385B TAF4 MPC2 LIF ADORA1 NDUFAF3 RHOF PTPRG ZYX MYL9 SMOC2 TMC5 FRMD6 PAQR3 MFSD11 RBM47 MAGEF1 TCN2 NET1 SGPL1 COL6A3 FBXW5 ARMC8 DDR1 CARNS1 TMEM208 DMD SRPX2 CCNB1 CPSF4 DAPK1 RANBP10 MYDGF RHOBTB3 RAB18 CUL7 CMTM3 C6orf62 SAMD1 SLC15A2 SNF8 PFKP UBE2O LARP7 HSPA9 COX7C CHMP4B TBC1D2B BCL10 HACD3 FAM3C TXNDC5 RGCC WDR33 CALU JAM3 FGB ALG2 ERLIN2 OLFML3 GGA3 SRGN KIF1C EFNA1 AVIL TNFSF9 GALNT4 PSMD3 DNAJB6 SERTAD3 DOCK4 IFITM2 PI4K2B EMD GALNT6 LSM12 LRRC8A DAP RGL2 UBE2D2 ATP1A1 VAPA NHP2 TIPE1 PTGIR SET OCRL LBH GRHL2 IL1RAP SLCO5A1 SULF1 ALDH2 PLOD3 GALNT5 VPS4A GJA4 PSMB10 SNX21 TMEM125 F13A1 STX1A PRSS8 FBH1 POLD4 TOMM6 PRRX1 FGF7 SSR1 PPP2R5E PSMD9 IDS P4HTM SF3B1 RNASEL FN1 HDAC3 HNRNPH1 ADGRF5 POLR2C ISCA1 CAPN2 TRAP1 FAM20A GAS1 NME4 LARP4B ATAD1 MED31 SYAP1 TWF1 ZDHHC12 CPD LTBP4 NCSTN FMR1 PRELID3B GMFG LAMB1 DCN DLL4 TTC17 FYB1 NDUFC1 PSMB3 CCND3 SRD5A3 EPS15L1 BGN ESRP2 OST4 COX18 CAPRIN1 TMEM176A CANX ACTB ICAM1 AXL ALDH18A1 DDX17 DESI1 PHLDA1 PHLDA2 CHURC1 H2AC6 BCL2 COMMD8 RDH11 PPP1CC NLRP2 CLIC4 NOP53 MGST3 CTNNAL1 CHMP5 TTC39C PEA15 MARVELD2 PHC2 UBE2C AAAS SELENOW SLX9 EIF2B1 GPR4 NT5C2 VWF PYGL CDV3 ATP8A1 FLAD1 TUSC2 MITF GLUL NUP210 ITGB5 SPRY2 COX6B1 FGG COL18A1 NSMF H4C4 SLC28A3 AKT1S1 NDUFS2 DCAF8 HAUS4 SEC61A1 USF2 RFLNB PPP2R5A TMEM9B TBC1D14 DPM2 PPP1R11 ST14 BNIP3L GLIPR1 SNX30 TMEM265 FGFBP1 CDC6 HMGA1 TMEM176B UBQLN1 TIMM13 TXNRD1 AFAP1L1 STXBP1 GCNT3 WDR5 TRAPPC2 UTP11 RASSF10 ZCCHC9 CLTA GOT1 GLO1 DGKA FAF1 SRPK1 FAXDC2 HECA ENG SCG2 UBE2K INHBA C19orf53 CLEC11A KLC2 GNL3 SLC2A8 LUM NACC1 EEF1AKMT4 TRIM25 HIGD1B PAF1 FLNA LHFPL6 MCL1 TRMT112 MKRN1 DBI S100A6 GSTM3 B4GALT1 SUZ12 LMAN1 MAN1A2 XPR1 CST3 SLC12A8 ERRFI1 PAM16 LIX1L RREB1 TPD52 PSMB8 GRINA VPS33A PDGFRB DPP4 EIF3I SMG1 PAK2 DPY30 FMNL3 DPYSL3 FRZB DDX3X CSNK2B HHATL CLEC2B LRP10 CDIPT ZC3HAV1 GBP1 OSBPL9 SHANK3 DUS1L REEP3 AP3D1 EMP3 APEX2 C1QC ITGA11 MUC21 ADPRH STOML2 CCN2 TCF25 OAF IGFBP5 ZMYND19 ERBB3 GANAB SLC12A2 GSN FKBP1A LAMP2 MTPN PRPF38B RASSF5 XDH SLC2A4RG NSA2 N4BP1 CFB ZC2HC1A DKC1 COPS5 LGALS3BP RHBDL1 SLC7A5 DPH1 SPRY1 STK40 DSP CDCP1 AP2B1 CHI3L1 ZNF117 MYEOV MLF2 SLC1A5 LMAN2 KPNA3 SOD1 FXYD5 LTA4H ENTPD7 SLC41A1 PRKAG2 FUT8 NCBP2 IFI16 GNA14 COL5A1 SLC29A2 RIOK1 COL1A1 COTL1 MIS12 HSP90B1 APRT UACA LSM5 PON2 HEG1 CHPF RAD51AP1 ASAP2 TM9SF3 SERPINE1 ANGPT2 ESPL1 VPS72 B2M CD2AP RCBTB2 MARCHF6 ZNF706 ZNFX1 IFT54 MTSS2 TIMP3 GIMAP5 WIPF1 PSMB2 EXOSC4 TSC22D2 MYO1B CMPK2 IFI6 ISG15 B3GNT8 PABIR2 LRRK1 ALDH3B1 MYO9B NHSL3 TMEM50A DPM3 C1QB CFLAR SLC16A5 AKAP10 ATP5MC2 BATF2 KRT18 SAMHD1 DTX3L SLC12A7 NTN4 EIF2S2 PPDPF LACTB2 UQCRB BRI3 ACOX1 SFTA2 LAMA2 CHCHD5 ERCC2 ITM2B SAV1 HOPX TBC1D1 UGCG SMG7 HSPB8 RIMOC1 FAM89B EIF2S3 EIF2B5 PPP1R14C FKBP11 GTPBP2 PAQR6 UBA52 JPT1 FUT3 STX3 EVL BCKDK PCDHB16 ARF4 DNTTIP1 CALCRL MCM6 PLS3 P4HA2 SLC25A39 AGO2 ACOT13 SLCO3A1 MRM2 SPINK1 STN1 ALDH1B1 TPM1 FAM114A1 GFUS CD99 C19orf33 STOM PRDX5 PPFIA1 COL27A1 PPP1CA FBXW2 ATP6V1A ARHGAP9 FBXO31 HSD17B11 CDC42BPA MYO1G ARHGAP26 GALNT10 TMEM14A AMPD2 LAD1 C6orf141 DUSP4 WDR19 APEX1 RNF34 TMEM204 GPATCH2L CDH1 CAVIN1 IFI27 PSMB6 CRABP2 GIMAP8 EML4 RALY USP14 MAL2 SLC37A3 MAF STAT3 ASL PIK3R2 NAA30 SNAI2 PLA1A NBL1 TMEM123 ZNF165 FCGRT IDUA SERPINB1 JCHAIN RASA2 FLNB EDN1 DTX4 COX6C ACTA2 CCDC106 FASN CBFB ESM1 LIMCH1 TMEM135 EBF1 CA11 GET3 COX14 EIF6 JRK TGFBI TMEM41B COL11A1 SNTB1 SPRYD3 SULF2 THOP1 B4GALNT3 MEGF9 ACP1 BACE2 B9D1 REC8 CRISPLD2 GGT5 DDX5 CSNK2A2 KDELR2 SLC50A1 ZBTB47 NDUFA11 FCN3 PLIN3 ZNF609 DDX11 H1-0 HERC5 CMPK1 ATXN10
Column: jitc-13-5-s004.xlsx-Sheet_1-gene

Genes (245): SPARC ADAMTS4 RHOB SLC22A3 PLA2G2A NR2F2 FGG F13A1 PI16 C1QB ZNF331 HBA2 GAS1 C19orf33 OAZ1 HSPB6 IL6 CCN2 CRTAC1 CCDC80 TSPO CAVIN1 SYNM FBP1 LGALS3 CSTB SULF1 SFTPD ITGA3 ACP5 GLUL IL4R CCL21 NAMPT SELENBP1 S100A9 CD74 RGS1 CTSL H1-10 GRN ATP13A4 EMP1 ACTA2 EGR1 CPXM2 APOC1 SGPP2 MMP19 NR4A3 LMO3 SDC1 PIGR TPD52 FTH1 SCGB3A1 DCN HLA-DPA1 OSBPL7 MMP9 CLU SYNPO2 CTSB SCGB3A2 SEL1L3 MS4A6A SLC2A3 JUNB PPP1R14C C4BPA CTSD RTN4 ITGAX KLF4 KLF9 SOD3 SPATS2 CD14 CRISPLD2 IFI30 NAPSA AQP9 FCGR3A MCL1 CREM TYROBP APOE ITM2B FOSB PARM1 PLAUR MGP SERPINE1 TIMP1 HSPG2 NUPR1 JCHAIN MCAM DUSP1 MUC4 ADAMTS9 AEBP1 AQP3 MAT2A ROS1 POSTN SLC34A2 MT2A C7 GSN ITGB6 GADD45B ZFP36L2 TMSB4X DES SPP1 PNN COL16A1 HLA-DMB C1R PLXDC1 ACTB IGFBP7 FCER1G ATP6V1B2 NBL1 ADAMTS1 SSR4 THBS2 STAB1 CST3 NR4A1 DHCR24 PLD3 LAPTM5 HLA-DRB1 ANXA5 WFDC2 LGMN SGK1 HAS1 HLA-DRA DDIT4 EEIG1 MYL9 MFAP5 SCD SFTPC METRNL RNF130 SFRP4 CAVIN2 VCAN MYC CEBPD THBS1 CTSS KLF6 TPM2 NPC2 OLFML2B CCL19 LMNA RGS2 FOS CLIC3 HLA-DQA1 HSPA1A GZMB CAPG COL1A2 TBC1D2 ZFP36 DOP1A SFTA2 SOCS3 FAM20C GM2A SLC27A3 ADIRF RARRES2 SFTPB S100A14 CD68 CXCL13 FHL2 HLA-DPB1 CCL5 CRLF1 AQP1 CYBB FBN1 CSF1R C1QC TIMP3 ASAH1 CTSE ZFAND5 SLPI LITAF ISCU LTF BRI3 BCAM NAPG EGR2 C3 HMCN2 FN1 S100A11 TAGLN CDKN1A MUC1 C11orf96 FTL XBP1 SRPX HSPA1B PSAP LYZ LPCAT1 GPNMB VIM LIPA ELL2 TIMP2 LAMP3 CD81 COL1A1 CALD1 CTSZ TNXB CXCR4 MALL IGFBP4 SDC3 GSTO1 OCLN ITGB2 CCN1 JUN PFN1 NFIB NRGN BTG2
Column: jitc-13-5-s005.xlsx-Sheet_1-gene

Paper: PMC12067772
